Paper: PMC10289631
Gene lists read by software from the paper's tables and supplementary files (Rummagene). Names were converted to human gene symbols, whatever the organism studied; row order is not kept.

Column: hs9-7-e901-s001.docx-0-Target
Genes (21): CD14 CD19 CD27 CD34 CD38 CD70 CEACAM8 EDNRB EPOR FCRL5 ICAM2 IL5RA IL6R MC4R NCAM1 PLXNC1 PTPRC RASD1 SLCO5A1 SPAG4 TNFRSF17
